Gene lists read by software from the paper's tables and supplementary files (Rummagene). Names were converted to human gene symbols, whatever the organism studied; row order is not kept.

Genes (2362): PPP4R2, FCHO2, NYX, CFD, COX7A2L, VAV3, EFNB2, TSHR, MRTO4, KLHDC3, ESRRG, ERCC2, BCR, PPARD, SPTBN4, SLC17A5, DHPS, SH2D1A, RPL39, TMED3, AKT3, CETN2, PRKG2, P2RX4, CALR, QSOX2, HCN1, RAB3GAP2, UBA7, ACSL6, ROCK2, H2AC21, CXCL9, CCNT1, DIAPH2, CYP46A1, EPHA2, PLA2G3, CASP3, SSTR2, RFK, EED, AWAT2, PRDM1, CNR2, SLC36A1, DCTN3, CCL3L3, AXL, PTGER3, PLA2G5, ANO6, CDYL, CDKN2B, PTH1R, RNF185, TAS2R50, TBC1D9, KCNC2, HELZ2, ACSF2, CYLD, SFRP4, TCTN1, ELMO1, MRPL55, RACK1, HGF, PDE4D, CFL1, LCE1E, NFASC, KCNMB4, PELI1, OPN3, RHOQ, SIK1, KLK2, H3-3A, SREBF2, GNB2, KRIT1, ATP2A1, CLEC4D, HLA-E, ADRA2B, HNF1B, FABP4, ETS1, ATP2C1, ABCA2, RPL6, ACO2, ERO1A, RPS14, FCN3, GABRD, SH3RF2, MYO1B, BCL10, NBN, PTPN1, CD19, UQCC2, OIP5, PYCARD, HDAC3, IGFBP5, POLA1, PIK3CG, ATP6V0D2, FBXW7, ZFPM2, ZFP90, RIGI, VDAC3, ZRANB3, TBC1D10C, NDUFV1, ITGAV, ACVR1, SPRED1, RPH3A, CCR10, TIAM1, TRIM26, WRAP53, CACNA2D2, RPL27, DCLRE1C, NDUFS1, EQTN, FGF7, GTPBP4, HDAC2, BRS3, AGO3, RTN4RL2, ANXA2, EXOSC1, NUP88, CEP57, RBBP5, DLD, LHCGR, MPP7, HYAL1, MTOR, DNAJB6, PFKL, TALDO1, CRHR1, ZEB1, TNFRSF13C, SLC16A3, ADRB1, CD74, RAPGEF2, H2AC11, TRIM28, POLRMT, PYDC1, MAPKAPK5, ACIN1, PIK3C2A, RAB3A, ANAPC4, DVL1, CDC42EP1, PLXNA3, RAB3GAP1, SYT1, REC8, MTA3, KCNS2, CASP8, PLK4, SLC6A12, PSAP, DISC1, RNF126, ZSCAN4, AGER, NTRK2, NPR3, NRCAM, HLA-DRB1, WTIP, S100A12, H2AC4, TCIRG1, STX8, HES6, HTRA3, CRTC1, GPAM, EXOC7, CORO7, DGKQ, ABL1, APOA4, SLX1B, CACNA1B, MYL2, BLOC1S6, CD9, RUSC1, SIRT5, SGCB, ITGB1BP1, CLTB, TOMM20L, DUT, GRB14, ASPA, MIS18BP1, GPX2, ITGA5, CUL5, B2M, GLP1R, SIN3A, SDC4, HACD2, CDIP1, AKR1C3, ACTR10, ETV4, CPE, NT5C3A, ADIPOQ, ENOX2, CD24, CLEC4M, LOXL2, DUSP1, MAP3K13, SSTR1, KIF26A, F2RL2, TOPORS, CYP26C1, HLA-DRB5, MRS2, ATF5, FBXO7, SOX17, NFIB, WNT4, BBS7, UNC13B, MATN4, BDH2, PSME1, OR9A4, ST3GAL3, DPF1, ROR2, GATA4, PRKCA, FASLG, NCF4, UBE2I, UQCRH, KCNC4, UBASH3B, RPL13, CRH, HIF1A, CREBBP, FCER1A, GNAT2, EPHA8, MPPE1, KAT2A, CSAD, STRA8, ID3, SH2B3, H3C10, FOXN4, CETP, CLCN4, EGFR, JAK2, ATP7A, MAPK12, RPA1, SIGLEC15, ALOX15B, VMP1, NRARP, KISS1, PSMB5, PIP4P2, HDAC11, NEK6, TLR9, POLR1C, MRPS15, TJAP1, PLXNB1, RPS6KB2, DHFR2, STX16, BAG6, ZW10, ILDR2, NEFL, OR13C4, N4BP1, ACVR2B, IRF4, LDHC, PDGFB, SGPL1, DDX20, UCN, PAFAH1B1, SETD4, IFI16, C7, EZR, CEMIP, CBR1, SLC46A3, DERL1, SLC27A1, ELOB, MTA2, CTH, SETD1B, SNCA, TOR1A, DMTN, PTPRQ, TRIO, TTBK1, NEXN, ATP1A2, TNFSF13B, HAUS6, PPP2R5A, GGT6, MCM4, FGF16, ZNF683, SLC26A11, EDIL3, DKC1, L3MBTL3, TLX2, BRMS1, PWP2, ERBB4, ITSN2, GPX1, GRIA1, MAML1, FLT3LG, SMC3, TUBGCP6, FAS, NPHP3, SEC24B, RNF152, HAVCR2, ADCYAP1R1, KIF11, IRX2, LSM6, IL4, ATRNL1, ASCL4, EDF1, NOS3, ATP5MC2, ATOH8, EP300, STAT5A, AMHR2, RFX6, CTSD, WNT10B, HLA-DOB, WNT2B, BRCA2, CHCHD4, PKD2, PRSS2, SRC, SLC6A4, TOR1AIP2, RAB20, ATM, MMS19, AEBP2, OPRPN, ADCY8, KATNB1, TUBB1, IL13, MKI67, FKBP7, SOCS3, NLRP8, PSMA3, PTEN, SAFB, AP2M1, SLC6A3, IQCF1, RAC1, PDHX, CLEC4G, JPH4, RBPJ, ABCC4, CITED2, DBNL, TBC1D8, MCL1, HEXB, SNX6, OTOS, PDX1, IL12A, RAN, CENPQ, TGFBR2, CRHR2, SLC6A7, PHF12, MICA, VASP, EHD1, AQP2, RNASEK, CRB2, EGR4, ADORA1, DOCK1, NOTCH2, HMSD, PRKCG, H4C9, CD5, ZCCHC8, SYT11, H3-4, NCOA6, DNAJB2, PPP2R5E, TELO2, IFT54, CYP4F8, SASH3, ATG5, CEBPG, POU4F2, CAPG, NDST3, OTULIN, WNT3A, OR1J1, ACP5, MNDA, FERMT3, HOPX, LRTM2, MT-ND2, EMD, PINX1, WDR5, SLCO4C1, FRS2, MRPL4, RGS7, CDK5RAP2, OTUD7A, TNRC6A, CALHM1, CPSF3, SYMPK, PDXK, KCNJ11, NUP85, ABI1, RPLP1, RPUSD2, TRMT1L, RCVRN, PTBP2, OAS1, SMAD4, B4GALT3, SRSF8, CAMK2B, LILRB3, GAPDHS, CARD10, NLGN1, PRKCI, DKKL1, KCNF1, SLC4A5, ABCC5, RNF217, NGF, NKX6-2, POLR2C, GRIN1, ATP1A3, SOBP, ST6GAL2, PHC3, PYGL, NOX4, TBCE, MVK, SLC5A4, PPP2R5C, CEP20, BUB1, TNPO1, NOL3, KIF2B, ALKBH2, SHMT2, HLA-DQB1, UBC, GK2, INSIG1, GALNT4, CCR7, DRD3, ATP1B1, VPS36, KCNAB2, TRMT13, ABAT, H2AB2, DMD, PIWIL3, SERPINE1, HEXIM1, CACNA1C, PTPRA, CDC5L, JAK3, DRD2, KIF3B, BANP, SLC26A5, ZP3, PRPF19, ROM1, ANAPC2, PANX1, FSHB, GM2A, AIMP2, ARHGEF4, CALM1, PRKD1, ANK3, MAPK14, COL11A1, TNNT3, KASH5, MAPK1, FRS3, RIMS1, CCSAP, CACNA1G, FGFR2, IRF3, UNC13A, UBA5, RNPS1, ATP5PO, INPPL1, AMOT, CYP1A1, BBC3, SRF, SP1, RPS6, STX12, SLC25A13, MAP2K1, FFAR4, SPO11, CHL1, TOB2, ID2, GIGYF2, LIG4, CHRNB1, GBE1, PSMB9, SEH1L, CCNA2, SLIT2, PROP1, GRTP1, LIN7A, TBCCD1, TP53BP2, BTD, MEX3B, RALA, HOXD10, BCAR1, TAT, PPBP, NDUFB5, PANK1, AJUBA, CLCA2, PSMB2, GCG, GNA15, PHF1, ENTPD2, HAUS8, TOM1L1, IL34, RAB11B, CTPS2, CA2, KYNU, EDNRA, SRR, PER2, HS6ST3, COL7A1, PRKCE, OR1A2, ZSWIM7, VPS13C, DNAAF4, LSM11, GJA5, LDB1, PLEKHF1, MTMR7, ELK1, AMPD3, FADD, ALCAM, IFNB1, WASHC4, MCTS1, EPHB1, ATP5F1D, CHRNA5, FRZB, RHOD, FGA, RSL24D1, RASGRP1, TAB3, CXCL11, SPTLC1, LAMB2, SEMA7A, SRP14, NMNAT1, STAT5B, TRMT61A, XRN2, TFAP2B, AUH, USP48, GJD4, PFKFB2, BMP7, GTF2E1, KIF20B, UQCRC2, PPP1R12A, TXNIP, ARHGEF7, GREM1, DGKZ, PNPT1, GRB7, TRAF5, ACSL1, NTS, RIMS4, PPM1B, MIF, SOX3, LRTOMT, WFDC8, IL5, DAG1, SAT2, RSPO1, SEC61A1, LEP, INPP1, SHC3, ARHGEF39, ASS1, MDM2, IGF1, PTPN4, PDPK1, MAP10, SLC1A3, KMT2E, ACTR2, ADCY9, FKBP6, RYR2, TRIAP1, IGF2R, MAGEA2B, SWAP70, FITM1, PROKR2, GRIK2, CRHBP, FIG4, POLR2L, SNX30, FBXW5, XPNPEP3, OSBPL11, OR51E2, SCN3B, MED6, ATP4B, TGFB1, EFNA1, NTRK3, IL17B, SMAD2, VTN, ALDH4A1, HLA-DPB1, PLA2G10, FOXC2, LRWD1, PPP2R1A, CCL3, CENPC, CCL23, A4GALT, BDH1, PDCD10, BCAN, GABRE, CYP39A1, DNASE2B, BMP8B, ACTN4, MAPKAPK2, SULT1C2, CCN2, ULK3, MBP, RNF168, GGT5, SPIN4, SEMA4B, TRAPPC9, ALDH3A2, RNF8, FGF1, CHMP2A, VDAC1, PSMD11, COL6A1, NR4A3, UBR5, DEFB118, SKP1, EZH1, SRSF12, CNGA3, IFNA4, EMILIN2, CEPT1, NCOA3, CCL21, AQP10, RBCK1, POMC, ADAM10, NOTCH4, PIAS2, FANCI, UGT1A6, PRKAR2A, SKIL, FUT8, C4BPB, BCL2L1, CACNA1F, DDX1, PPFIA1, HMGN4, SOX8, SDCBP, VPS4B, FLT3, CDKL2, SUFU, TYRP1, AGTR1, WASF2, CD180, OR2A14, DYNLRB1, RUNX1T1, EDEM1, RAMP2, DPAGT1, PIGU, MYF5, PAXIP1, KCNE5, PLCB2, TSPO, THY1, IL6R, GGA2, PARP1, PSMB8, TGFBR1, ZFPM1, TBC1D20, GJB2, KAT2B, GDF15, ECD, CAPZB, MAPK10, PSMD3, HES1, EARS2, EIF3I, ZNF385D, THOC6, FXN, MCEE, LMOD1, BMP2, GAMT, SLC5A11, RNF169, SLC30A5, SOX14, VPS4A, SLAMF6, GSTA4, RPS26, UCP3, FBF1, CNTNAP4, MYBBP1A, PLG, KAT8, EYA1, CSRNP3, CAMK2N1, RPS15, RPL28, GOSR1, HHLA2, VCP, TRPV1, LIN7C, CEP120, GDF3, TSPAN5, C1QTNF12, H2BC9, BCL2, CYBA, LOXL4, RNF24, OR4K15, ABCF3, C5, CATSPER1, TBX3, DAB2IP, NDN, TNFRSF1A, OPHN1, DACH1, PIK3CA, VCPIP1, HSD17B8, EXOC3, OR5M11, PREX2, CHAT, CAPRIN1, RPS13, ACOXL, CLEC6A, MYADM, STK4, PDPN, CRYM, RAB11A, FH, PIP5K1C, RAB5A, RAP2A, THNSL2, SERINC5, RARB, CHD7, STX1B, RNF133, PLK1, ESPN, AMN, TRAIP, MYO6, CR1, ARHGAP4, PITPNB, LGMN, IFNW1, GLI1, PPIB, LEMD2, SLC22A16, ING3, SKAP1, BCL6, ABCG8, PSMD10, PDE9A, RARA, PTPRC, MTMR6, CCNB1, DRD4, CCS, NUDT18, AP3B1, KCNH1, NDUFS3, SLC24A5, ITGB1, PGLYRP1, AKR1C1, ACAN, AP2A1, ALDH7A1, CHRNA9, SFI1, RGS2, CCND1, GLMN, NDUFA9, PRKCD, DDX3Y, PGM5, ADD2, PDE10A, PSMD7, SYTL1, CHD1, BCS1L, EHD3, LRRK2, CD6, GDAP1, ILK, NCAPG2, KIT, GCH1, ACTR3C, CD28, ITGA2B, ELL3, TAF6, DCN, APC2, F11R, FKBP1A, KLHL22, FGF10, LTBR, APH1A, RP1L1, CKS2, RPS27A, TLR1, TCF7L2, BBS2, CORO1B, MC5R, GAB1, LXN, SMARCA4, RAB2A, IL10RA, HMGB1, TBPL1, SP100, POLR2K, FOXJ1, LYN, HPGD, MYL12B, PDGFD, PSMA4, MRRF, PYGM, LCE1A, RUNX1, FLT1, SCN2B, TRAPPC6A, LLGL1, SOCS1, COL1A1, HECTD2, TNFAIP2, KIF2A, TIPE1, CCT8L2, OPRD1, CHRNA1, CCL19, SOS1, RPL23A, DACT2, PRPF40B, CBS, CBLB, GLRX2, RBM8A, PRKACG, TUBGCP2, NDEL1, MVB12A, NFKB1, FUT4, PIK3R3, IL6, HES3, NR6A1, FZD7, KCNMA1, AKR1D1, SLC34A1, PPP1R1A, TIMM9, SLC25A6, FN1, CRYAB, HHAT, MILR1, MRPL22, ENO3, GSTO1, GALR2, UBOX5, EIF2B2, ATG12, PSMC6, PSMD13, DNM2, TET3, DRD1, CDC14B, IQGAP1, FSHR, H2AC14, ATP6V0E2, MSX2, CLN6, GSTM2, TP53BP1, PSMD2, GMPPB, WT1, PSMC3, PLD2, AKR1B1, PIK3R2, SLC29A1, ENDOG, SRPK2, UGT1A1, CAPN2, HERC5, CCK, KSR1, MAP2K2, AIF1, PLA2G12A, ARSB, NECTIN1, LGALS3BP, ANXA1, MRGPRE, MRPL32, DAXX, TRIM6, PANK4, PRL, FMR1, TFRC, HDAC6, RNASEH2A, CLIC4, ARHGDIA, GNPDA1, ITGB3, PRR5, CACNA1E, BATF, FOXO1, GOPC, GJB6, TLL2, EYA2, EXOSC9, IFIH1, SH3RF1, NECTIN2, CLASP2, GPAA1, KCNE2, HNRNPA1, CORO1C, CDKL5, LETM2, COQ7, CYP2E1, IFNA2, ECT2, OCSTAMP, VSNL1, TGS1, CHD6, GAP43, PSMD8, GUK1, HAS3, GPR161, HMOX1, ETFA, CCNH, CTNNB1, GALNT3, AHSG, PHKA1, BAX, OSR1, SNRNP40, VLDLR, UXS1, MC1R, CTNNA3, INPP4B, CARTPT, USP4, DYNC1LI2, BAG4, PCDHA13, HSPA5, ACADSB, CTSC, CIMAP2, KIF23, KDM1A, BAK1, INO80, CASK, BMERB1, TK2, CD86, LTA, PLK2, SLC25A23, TIMM17B, ABRAXAS2, PDGFA, ASPH, PIAS3, STARD5, MYOG, MRPL3, CXCL6, RIMS2, MCCC1, PAWR, ATP1A1, ELANE, PRKAG1, BECN1, IL1RN, PC, ESR2, GNAI1, EXOC8, ZNF304, HEXA, ARFGEF1, WNT5A, YEATS4, RALB, FZD1, NPC1, GJA1, NEU4, TSLIG2, CLSTN3, ARL8B, SLC26A9, SPTA1, SH3GL1, LAT, BCAP31, RGPD3, CHAC2, RMDN3, UGT1A9, SFRP1, CHST8, PPARG, LRPAP1, POLK, TARBP2, MFF, ACVR2A, EIF2S2, KLHL40, CPAP, PCMTD2, IRF7, ATP5MG, HES5, GTF2H3, PSMD12, ST3GAL1, FLRT3, HSPA8, TMOD4, YES1, FABP3, PLA2G2D, NBL1, FBLN5, PSMA1, SLC4A4, FLCN, NRG1, PTPN14, FOXF1, ANKRD1, VIP, PLAUR, VCL, RPL11, DECR2, LOC102724197, SLC16A8, PEMT, PSMA5, STAT4, SLC22A5, GPC3, TNS2, PAK3, SLC38A6, PTPN2, UGT1A7, SLC2A9, GPCPD1, TRAP1, ATP6V1C2, NFKB2, SCARB1, GCK, SYT7, PTGS2, NLK, TOX3, PIK3CD, SPTLC2, NDNF, SLC12A4, SLC11A1, APBB1, LRRC8A, ADAMTS5, DOCK8, DUOX2, CDK5, ZAP70, NRXN1, TONSL, SF1, DENND5A, NCK2, TBC1D2, RAB5C, TNFRSF14, IRS1, AGAP2, PPIC, KCNN4, ETV5, LPAR3, SEC23B, FBLL1, GNAQ, GINS1, MDP1, CTSS, PLD1, C1QTNF3, HDAC4, TRAPPC3, CARM1, PROX1, KCNJ9, RIPK2, NLGN2, RAB23, AKT2, SUMO1, LEFTY1, PSMC4, CLEC5A, H2AC8, CPT1C, MAP3K12, SHH, DTNBP1, FAR2, SMAD3, SULF1, PMF1, TRPC6, FZD5, METTL1, ACAD10, DNAH5, MED18, TBX1, C4A, CD274, OTUD1, CACNA1A, BCL3, RPA2, XYLT1, PLPP3, CHD4, AXIN2, GBF1, CASP14, TXN, MEAF6, NUMBL, PRCP, TRAF6, TADA2B, ADRB2, NEURL1, CALM2, UMOD, SNAI1, RIPK3, GABRA1, TIPARP, GAB2, AMH, VEGFA, CAV3, CYP4F2, ATP6V0D1, ID1, DPH3, SLC24A2, LPAR1, OPRL1, EDA2R, MEFV, VANGL2, CD1E, CERS1, SMARCB1, TLE1, DLL1, GCAT, XCL1, BMP4, BCL11B, PPP1R42, UHMK1, BMPR2, RPGRIP1L, ADCY5, KDR, CHST2, GRIN2A, LIF, PHOX2B, TP63, PLA2G4F, TRAF2, APOBEC3G, MYH9, INVS, EXO1, SFN, CACTIN, IGF1R, COL5A2, HSP90AA1, PTGES3, CEACAM1, RPS6KA5, PIGW, FGF8, MLST8, MAPK3, AKT1, NXF3, ERCC4, ABHD4, AP1M1, PDE4B, TWF1, TANK, FGF12, KLHL30, EMX2, LMX1A, SIX6, HNRNPU, GLUL, TGFB2, ABCG2, S100A8, RASIP1, NPY2R, SLC18A2, CALCA, CDS1, MAGEH1, RORC, PRKCZ, WNT1, EPHA7, SP7, SAXO1, RAD51D, SHOX2, CLDN10, STING1, RPL24, IRAK2, ITPR2, LACRT, IDO1, CHUK, IL18R1, SNRPE, SH3GLB1, EGF, VPS33A, H4C14, CD3D, TP53INP1, PEBP1, SLC44A1, KIF24, DTX1, BBIP1, RXRG, FAU, SSX2IP, PLXNB2, KLF4, RAE1, APOC3, NDUFA1, SCO1, KCNJ13, TADA1, CNOT8, PDIA3, E2F3, CSK, NDUFB1, CCDC39, CSTF2T, OTOA, APOA1, BIRC3, TNFSF4, NOD2, RNASEL, ZFP36L1, C2CD4A, SPOCK1, NCMAP, GNG8, NPM1, TEK, RGPD2, ADRA2A, HELLS, OPN1MW2, MAMSTR, P2RX7, TRIP12, PRKN, NUP62, CKAP5, ADAM8, NME1, C1QA, MCMDC2, PNOC, GABBR1, SSH1, PSMB1, PTGIS, OR10Z1, OPRM1, GATA3, HNRNPC, TNFRSF12A, NOS1, SLC39A14, TBL1X, PIK3C3, NELFE, PIK3R5, SMPDL3A, SNAI2, MAD2L2, ASTL, NFATC2, NMUR1, BTRC, BRD2, CACNB1, SLC38A7, RET, SYT9, FGR, FXYD4, TP53, SEMA4A, FGFBP1, RHOT2, TRMT10C, GFAP, HCST, NLRC3, IFNA7, SEMA6A, ADRA1A, AQP4, BRCA1, GRK2, PDGFRB, PLA2G2A, RC3H1, GLUD1, CRYBB3, FGF20, GABRB1, HRC, TGFB3, AMBP, S100A9, LRP1, IL10, ACSBG1, SHISA9, KDM5A, TRMT9B, ELP4, PCP4, ZNF582, EPX, BUB1B, HS3ST1, CNOT7, REST, OR2A4, HSPA1L, DFFA, ARRB1, GALNT11, TUBAL3, CX3CR1, CPSF1, ADCY7, CHAC1, PARVB, CDK1, NINJ2, TCEA1, CDC16, USP1, KIF4B, PLN, INSL3, DUSP5, LRP5, CRPPA, ACSL3, IL2, CHST3, FBL, PKDCC, GPR183, NR1H4, RARG, IFT20, CNP, IL12B, AURKA, NOX3, FGF2, HPX, JAG1, TRIM25, HOXA11, PALS1, TOR1B, PDE3B, ARFIP2, NPAS4, CDC23, PMAIP1, TREM1, YWHAE, RPL9, CLPS, MCF2L, ESYT2, SLC23A2, CBR3, ACTN3, ORM1, OR51F2, C1GALT1C1, IRAG2, LIMA1, PADI2, SIRT1, CD40LG, SPDYA, HMGCL, TNNI3, ANXA8, FZD4, MACROH2A1, FZD3, PIP5K1A, INSR, CRIPTO, SLC4A10, SPAG5, IL12RB1, KANK2, ZFP36L2, CCM2L, MRPL46, PTGER4, UGGT2, TUSC3, NCKAP1L, SMURF2, SMAD1, HMBS, C8orf44-SGK3, KRT18, YBX2, DNMT1, TAS2R13, CYP19A1, SYK, MSH6, STEAP1B, MGAT4C, ARPC4, DVL3, GLS2, ARNT, FBP1, PER1, RB1, AGO2, S1PR1, SOCS5, NPY, ARF3, TNNT2, HNRNPAB, DSG2, ACOT7, FER, UBB, CNR1, TBL1XR1, FLOT2, PCLO, PASK, NKX2-1, KCNH5, PLA2G7, CCAR2, ACTB, PLCG1, NF1, ACAA1, ALOXE3, RECQL4, UBE2B, SLC9A7, INS, PRDM16, ADCY4, SLC19A3, WNT3, PSMA8, ITPKB, DPYSL2, WDTC1, SLC10A3, SH3BP5, PAX6, UBA52, CTSL, MYC, PRKDC, ARRB2, NDUFS5, PPP1R9A, MYH6, DLGAP1, SHC1, KDF1, ROBO1, LIPC, FRMPD4, PDCD6, IRS4, IKBKG, CXCL10, NOSTRIN, ZMAT1, USP17L2, FGFR1, OSCP1, NMUR2, APOB, THBS4, NRK, CDC20B, OBSL1, PSME2, SRD5A2, SNRPD3, SMURF1, PTPN11, CYP2A6, DES, MICALL1, SLIRP, TMBIM1, PTF1A, POLR2D, GAL3ST1, HEY1, DPYSL3, LHX1, EGR2, MAPK9, CDK9, CNOT6L, MADD, RPS7, MTX1, ROBO2, ASPM, VPS28, PODXL, TLR7, CFTR, CDC42, PGK1, MRGBP, IPO7, PLA2G6, NDUFB7, EDC3, ACVRL1, SLC25A10, USP10, GDF10, SIX2, PTK7, SFRP2, ABT1, PSMA6, ARAF, TERB1, TPH2, TIPIN, SOX10, HFE, NAT10, C1QL4, TSG101, BARX2, TLR3, PEX13, EPN1, TRIM13, NSD2, MAP3K14, TWIST1, F2RL1, LRRFIP1, VAMP8, RAB1A, DHTKD1, KLRK1, SLA2, GNAI3, PTK2B, FCER1G, ATP13A5, KRT5, TOPBP1, SQSTM1, SRPRA, PRKACB, HRH2, H2AC25, NPNT, CD59, VPS11, EXT2, ANKRD27, IFITM2, TYR, NDST2, PSMD9, TCF7, CDKN2A, CST6, ISL1, NTSR1, PLCD1, BOC, ESR1, ADRB3, CCDC6, NASP, INPP5D, RPS21, NDUFB10, CYP1B1, PEX16, LEF1, PSMC1, NAPB, GLI3, IFNE, NUP54, CENPE, NOS2, SDK1, CREB1, MOGS, ST8SIA5, ADAMTS18, BECN2, CTNS, HILPDA, CCNT2, YBEY, UTP25, GOLGA2, UBXN8, CCN1, CIB1, MAPK15, MSH2, CST2, AKR1C2, ORAI3, PNPLA8, H3C8, DKK1, KCNQ3, VCX, MT3, ITGB2, PCDHB14, RGCC, NR1H3, IL23A, FOXA2, TPO, PADI4, PSEN2, GABARAPL1, ANXA5, HLA-DRA, SERPINF2, AKAP13, AVP, TTC7B, MIPEP, PRKACA, SNX3, TIRAP, SRRT, NOX1, NXN, SAR1B, RPL13A, SYNDIG1, HNRNPL, ATP2B2, SIAH1, SLC2A13, DNHD1, DHX9, MSTN, TMBIM6, SHTN1, OR52N2, CUL7, IFNL1, ACTG1, OTOG, WFDC5, RXFP2, PLTP, DHX33, PCDHGB1, RAB35, TFIP11, HDAC9, TPR, LIPA, PPP2CB, GNG11, SLC22A7, CNTN1, BHLHE40, AHNAK, ATP6V1E1, CAV1, ORC5, TFPT, UBTF, NF2, SEC24D, MECP2, DDX43, SLC41A2, FBXW4, TOMM40, CCL4L2, MAN2A2, SPOCK2, PICALM, PTCH1, PAF1, ELAC1, CRKL, H2AC6, ATP8B3, SPAG1, KRT17, IL18, NOTCH1, LRP6, BMPR1A, IGF2, UTRN, INHA, MMP9, TRIM39, BNIP3, SLF1, JAK1, GSK3B, CLDN5, PBLD, GAD2, AGPS, RAG2, RFFL, THOP1, PEDS1, SLC25A24, S100B, IDH1, PISD, AGTR2, HRG, DEFA5, PKD1L1, CASQ2, NPB, VAMP2, ARPC3, SLC13A3, KAT6B, TLR5, SPAG16, DDX10, HYAL2, POLR2H, ATF7IP, ZNF385A, UNC5A, HTRA2, CAD, RELA, TAF9, RHBDD1, FGF18, TPM3, DLL3, GRB2, JAM3, KITLG, FCRL5, HBE1, HIPK2, EIF4A1, KRAS, FOXP3, TNF, FYN, CAMP, RANGRF, ALG5, TLR4, E2F8, WDR75, PSMD1, NR1I3, CSPG5, CENPU, CPT1A, PMEL, SDC2, PLCB1, NRAS, TNFRSF4, SPTAN1, GRIN3A, WFS1, COPS8, HCK, F3, POSTN, SLC50A1, ALAD, ZP4, NPBWR2, MKS1, HRAS, SLC8A1, GBA3, NUP155, FLNA, SLC38A1, IHH, DIO2, UTS2R, SLC11A2, EFNB3, AQP1, MAX, DFFB, RPE65, HLA-DRB3, PDK2, ATP6V0A4, CNTNAP1, HNF4A, BRSK2, TPCN2, MAP2K3, PARK7, PTGES, PTPN12, SLC30A8, IPMK, KHSRP, AOPEP, RYR3, XIRP2, LMNA, OR51M1, CLIC2, CHRM5, VMA21, PRKAB1, RPAP2, OR5AP2, UROD, MFNG, PCGF2, SPATA16, SLC17A3, INTS5, ERCC5, IWS1, UGT1A10, RPSA, PDE7B, PSMB4, CHRNA7, SUPV3L1, OFD1, KL, MED1, ASL, AIPL1, NDUFA3, SLC26A4, BCAS2, AHCY, TRAK1, MUC19, DDIT3, ITK, SLC4A1, RAPGEF3, CDK16, PLA2R1, OPN1LW, FGF22, EIF6, SARM1, SETD6, ZC3H12A, CHMP1A, SUN1, SLC16A10, F7, GNB4, YY1, ABCG1, GAS6, C8G, RASAL1, PDE4C, NUP205, ALOX15, SCIN, AKAP5, EIF4A3, HSPB1, CFLAR, AGPAT1, KDM3B, MTG2, MRPL15, INPP5K, PSMB7, ADA, KCNV2, COL4A1, CDK6, SREBF1, NID1, ADRA2C, ATP5IF1, IL1B, SEMA3B, SYVN1, MYO1A, PSMG4, WNT7B, PHACTR2, STAT3, GINS2, TUBGCP5, SETDB2, PKM, LHX5, SEMA4F, WWOX, PDCD7, NCSTN, BGLAP, USO1, CAMK2D, NUMA1, RANBP1, HSD17B14, MSN, BEST1, PINK1, HLA-DPA1, TIMM10, AP1S3, UBE3A, CFI, NME3, SULT2B1, FIP1L1, PRIM2, CEBPB, GPT, LHX4, FBXO2, SLC43A2, NFYB, UGP2, FGB, SOCS4, PLPP2, LARS2, MAPK7, OSBPL8, EPHB3, THEM4, RPS11, TEN1, RBP7, USB1, ITPR1, B3GALT5, IFNA14, RICTOR, SLX4, KLF10, HEY2, IFIT1, PYY, MSL3, MAD1L1, ZFAND5, TRIM27, BMP10, RNF34, NIN, PLA2G1B, RPA3, MAP2K5, EPO, RFC5, PDILT, EPB41L5, TGM1, SCN2A, OSGEPL1, MOS, HCLS1, NCK1, NRG2, RAD9B, NIPBL, IL17RC, MSI1, TARS1, YWHAG, VIL1, POLD2, HSD17B10, ADAM21, CASP2, ATP8A2, AKR7A3, UQCC1, UQCRB, TDP2, NPFF, KMT5B, DCTN5, HOOK3, IMPACT, KCNA10, GC, H4C5, SP3, TIGIT, CRK, ZGLP1, PCK1, CNIH3, ACE2, SOD1, RPLP0, SLC12A2, ALDH1A1, EBI3, ATP6V0E1, DBH, DARS1, H3C12, PPL, PIPOX, TAF11, UQCR10, PANK3, TBX21, SLC5A7, CCL26, NR2F1, NHERF1, EIF5B, SOX11, LCK, PLA2G4A, POLR1E, PPIAL4D, TWF2, MPC2, TULP1, BAD, PEX1, CHRNB2, SLC34A2, ICAM1, CACNG8, NKD1, RPS28, POLQ, MED17, SYN1, TAAR1, BIRC5, CDC25A, COBL, ANAPC13, UTS2, ATP5ME, OR8U1, MMP14, PRKX, FOXD1, GHRHR, H4C15, GRIK5, VAPB
Column: pone.0200003.s006.txt--PGAM4

Paper: PMC6049916 (part 4 of 145)
